Paper: PMC6129399
Source: Rummagene, which extracts columns of genes from supplementary tables. Genes are given as human symbols even where the study used another organism, and not in the table's order.

Column: NIHMS967171-supplement-Supp_Data_7.xlsx-CTRL-geneA; NIHMS967171-supplement-Supp_Data_7.xlsx-Krab-geneA; NIHMS967171-supplement-Supp_Data_7.xlsx-KM-geneA
Caption: only dCas9-KRAB-MeCP2-containing cells showed a discernible clustering structure (Fig. 5b, Supplementary Fig. 14c-d, and **Supplementary Data 7**)
Genes (31): BLM BRCA1 BRCA2 CHEK1 CHEK2 CHTF8 DNA2 EME1 EXO1 FANCM FEN1 GEN1 LIG4 MRE11 RAD51B RAD51C RAD52 RBBP8 RNASEH1 RNASEH2A RNF4 RPL11 RPL34 RPS24 SLX4 SOD1 TOP1 TOP3A TOP3B WDHD1 WRN

Column: NIHMS967171-supplement-Supp_Data_7.xlsx-CTRL-geneB; NIHMS967171-supplement-Supp_Data_7.xlsx-Krab-geneB; NIHMS967171-supplement-Supp_Data_7.xlsx-KM-geneB
Caption: only dCas9-KRAB-MeCP2-containing cells showed a discernible clustering structure (Fig. 5b, Supplementary Fig. 14c-d, and **Supplementary Data 7**)
Genes (31): BRCA1 BRCA2 CHEK1 CHEK2 CHTF8 DNA2 EME1 EXO1 FANCM FEN1 GEN1 LIG4 MRE11 RAD51B RAD51C RAD52 RBBP8 RNASEH1 RNASEH2A RNF4 RPL11 RPL34 RPS24 SLX4 SOD1 TOP1 TOP3A TOP3B WDHD1 WRN XRCC3

Column: NIHMS967171-supplement-Supp_Data_1.xlsx-dCAS9-Unnamed_0
Caption: differentially expressed (DE) genes was also observed (Supplementary Fig. 8-9, Supplementary Table 2-3, and **Supplementary Data 1**)
Genes (35): ANKRD1 ATF3 BAG3 BBC3 CLK1 CRYAB CSRNP1 DEDD2 DNAH17 DNAJB1 DNAJB6 DUSP1 EGR1 FILIP1L FOS GADD45B GDF15 HMOX1 HSPA1A HSPA1B HSPA6 HSPH1 IER5 INPP5D MXD1 PLA2G4C PPM1D PPP1R15A RGS2 SCG2 SERPINH1 SESN2 VGF ZFAND2A ZNF14

Column: NIHMS967171-supplement-Supp_Data_1.xlsx-dCAS9-KRAB-Unnamed_0
Caption: differentially expressed (DE) genes was also observed (Supplementary Fig. 8-9, Supplementary Table 2-3, and **Supplementary Data 1**)
Genes (100): ACHE AEN ALAS1 ANKRD1 ANXA1 AP5Z1 ATF3 BAG3 BRSK1 C11orf96 CASS4 CATSPERE CDKN1A CENATAC CLK1 CLU CRYAB CSRNP1 CYP4F3 DEDD2 DNAH17 DNAJB1 DNAJB2 DNAJB6 DUSP8 EGR1 EHD2 EIF5B EYA1 FERMT3 FILIP1L FLCN FOS FOXJ1 FUT1 GADD45B GCNA GDF15 GEM H2AC8 HBD HDAC5 HLA-G HMOX1 HNRNPA2B1 HNRNPD HSPA1A HSPA1B HSPA6 HSPB1 HSPH1 IER2 IER5 IL11 INHBE INPP5D IRX4 JUNB KLF10 KLHL25 MAPK8IP1 MCOLN1 MEX3D MIDN MMP12 MXD1 NES NFXL1 NPC1L1 NXT1 PIM3 PLK2 PNLDC1 PPP1R15A PPP1R18 RELB RGS2 SACK1G SCG2 SEMA3C SERPINH1 SESN2 SOCS3 SYP TAF15 TMEM44 TMPRSS9 TNFRSF10D TNFRSF12A TNFSF9 TNXB TSPYL2 TUBB3 UQCC1 VGF ZC3H12A ZFAND2A ZNF14 ZNF274 ZNF473

Column: NIHMS967171-supplement-Supp_Data_1.xlsx-dCAS9-KRAB-MeCP2-Unnamed_0
Caption: differentially expressed (DE) genes was also observed (Supplementary Fig. 8-9, Supplementary Table 2-3, and **Supplementary Data 1**)
Genes (53): AEN ANKRD1 ANXA1 AP5Z1 ATF3 BAG3 BBC3 BRSK1 CASS4 CDKN1A CLU CREBRF CRYAB CSRNP1 CYP4F3 DEDD2 DNAH17 DNAJB1 DUSP8 EIF5B FOS FOXJ1 GDF15 HMOX1 HNRNPA2B1 HSPA1A HSPA1B HSPA6 IER2 IER5 INHBE INPP5D KLF10 LRRFIP1 NECTIN4 NFKBIL1 PHLDA3 PLA2G4C PLK3 PPP1R15A PRPF19 RELB RIBC2 SERPINH1 SESN2 SPATA18 TMPRSS9 TNFRSF12A TSPYL2 UBC VGF ZFAND2A ZNF121

Column: NIHMS967171-supplement-Supp_Data_4.xlsx-dcas9_day0-Gene; NIHMS967171-supplement-Supp_Data_4.xlsx-dcas9_day7-Gene; NIHMS967171-supplement-Supp_Data_4.xlsx-dcas9_day14-Gene; NIHMS967171-supplement-Supp_Data_4.xlsx-dcas9krab_day0-Gene; NIHMS967171-supplement-Supp_Data_4.xlsx-dcas9krab_day7-Gene; and 40 more
Caption: neuroblastoma cell line (Fig. 4b and Supplementary Data 3), and HEK293T (Fig. 4c and **Supplementary Data 4**)
Genes (93): ABCG8 ADH7 CABP5 COPA COPB1 COPS2 COPS4 COPS6 COPS8 COPZ1 CRYGB CYP7A1 DEFB129 DMRTB1 DMRTC2 FCRL4 GARIN3 HTR3D IL22 IL38 KRT25 KRT74 KRT77 KRT9 LHX5 LUZP4 LYZL6 MAGEB3 MRGPRD NLRP5 NPHS2 NPSR1 NUP133 NUP205 NUP54 NUP93 NUP98 OC90 OLIG2 OR12D2 OR52E8 OR9Q2 OTUD6A PIWIL3 PLA2G2E POLA1 POLR2A POLR2D POLR2F POU4F2 PSMA3 PSMB2 PSMB3 PSMC1 PSMC2 PSMC4 PSMD1 PSMD11 PSMD6 PSMD7 RNASE9 RPL11 RPL18A RPL27 RPL3 RPL30 RPL34 RPL35A RPL36 RPL5 RPL6 RPL9 RPS11 RPS13 RPS19 RPS24 RPS27 RPS3A RPS7 RPS8 RPS9 RPTN RXFP2 SAGE1 SPATA16 TAAR1 TAAR8 TAS2R13 TAS2R9 TGM6 TPH2 TRIM42 VN1R2

Column: NIHMS967171-supplement-Supp_Data_5.xlsx-Depleted_NE_guide_HAP1-Unnamed_1
Caption: showed depletion when combined with either dCas9-KRAB or dCas9 alone (Supplementary Fig. 12 and **Supplementary Data 5**)
Genes (36): ABCG8 CABP5 CRYGB CYP7A1 DEFB129 DMRTB1 DMRTC2 FCRL4 HTR3D IL22 IL38 KRT77 KRT9 LHX5 LUZP4 LYZL6 MAGEB3 MRGPRD NLRP5 NPHS2 NPSR1 OC90 OLIG2 OR9Q2 OTUD6A PLA2G2E POU4F2 RNASE9 RPTN RXFP2 SAGE1 SPATA16 TAAR1 TPH2 TRIM42 VN1R2

Column: NIHMS967171-supplement-Supp_Data_5.xlsx-Depleted_NE_guides_SHSY5Y-Unnamed_1
Caption: showed depletion when combined with either dCas9-KRAB or dCas9 alone (Supplementary Fig. 12 and **Supplementary Data 5**)
Genes (8): DEFB129 DMRTC2 KRT74 NPHS2 OLIG2 PLA2G2E SPATA16 TAAR1

Column: NIHMS967171-supplement-Supp_Data_5.xlsx-Depleted_NE_guides_HEK293T-Unnamed_1
Caption: showed depletion when combined with either dCas9-KRAB or dCas9 alone (Supplementary Fig. 12 and **Supplementary Data 5**)
Genes (21): ADH7 CRYGB CYP7A1 DMRTB1 DMRTC2 HTR3D IL22 IL38 KRT25 KRT74 LHX5 LUZP4 LYZL6 NPHS2 OLIG2 OTUD6A PIWIL3 SAGE1 TAAR8 TAS2R9 VN1R2
